Paper: PMC8922933
Gene lists read by software from the paper's tables and supplementary files (Rummagene). Names were converted to human gene symbols, whatever the organism studied; row order is not kept.

Column: 13058_2022_1516_MOESM11_ESM.csv--Unnamed_0
Caption: 85.7% DEGs fitted our assumption (Fig. 5a–d, Additional file 6: Fig. S6, Additional file **11**)  Additional file 11: Table S1. Hazard ratio of DEGs significantly associated with prognosis of TCGA-BRCA. HR: hazard ratio
Genes (28): ADGRG3, ITIH2, SLC16A12, CYP4F11, SLC26A3, ZBTB16, CFAP46, MASP1, PDK4, SLURP1, PAX7, C1QTNF9B, KCNF1, GCM1, SPATA4, DBX2, PKMYT1, MROH5, RIC3, MYBPC1, LYPD2, ZNF214, ABCA10, UCP1, IVL, GCGR, KLRC2, TMEM232
